Paper: PMC4323657
Source: Rummagene, which extracts columns of genes from supplementary tables. Genes are given as human symbols even where the study used another organism, and not in the table's order.

Column: srep08383.nxml--Gene
Caption: corresponding to 25 ng of RNA as a template, 0.5 μM of each primer (**table 1**)  Real-time quantitative RT-PCR primer sequencesAPOA1SIHD5HD6LysozymesPLA218 S rRNA
Genes (5): HDAC6, PLA2G2A, APOA1, SI, HDAC5
